Paper: PMC9969954
Source: Rummagene, which extracts columns of genes from supplementary tables. Genes are given as human symbols even where the study used another organism, and not in the table's order.

Column: 13577_2023_Article_867.nxml--Gene_symbol
Caption: Minimally detected under normal physiological conditions and mainly expressed in the thymus and spleen, miR-**1**  Direct targets of microRNA-155 relevant to SARS-CoV-2AGTR1ARG2BACH1ETS-1HIF-1aSOCS1
Genes (5): ETS1, BACH1, ARG2, SOCS1, AGTR1
